Paper: PMC12165075
Source: Rummagene, which extracts columns of genes from supplementary tables. Genes are given as human symbols even where the study used another organism, and not in the table's order.

Column: ADVS-12-2416590-s004.xlsx-Suplementary_Table_1-Unnamed_2
Genes (16): ARHGEF2, BABAM2, BCKDK, BLM, CFAP20, EPAS1, HBD, INCENP, NOM1, PFDN1, PHIP, PSMB6, RPP38, TAF5, UTRN, YY1
